Paper: PMC12076951
Source: Rummagene, which extracts columns of genes from supplementary tables. Genes are given as human symbols even where the study used another organism, and not in the table's order.

Column: 12967_2025_6442_MOESM1_ESM.xlsx-tab_mutazioni_ffpe-Entrez_Gene_Id
Genes (19): SPEN, ARID1A, SPTA1, ABCB11, BCR, PTPRS, FAT1, NBN, CUX1, KDM5C, BCOR, APC, NOTCH4, ATR, AXIN2, SMO, MED12, PGR, TAF1

Column: 12967_2025_6442_MOESM2_ESM.docx-0-Mutated_oncogenes
Genes (12): SPTA1, KMT2B, FAT1, BCR, COL7A1, BCOR, APC, KMT2A, KMT2D, MED12, CUX1, ARID1A
